Paper: PMC5849568
Gene lists read by software from the paper's tables and supplementary files (Rummagene). Names were converted to human gene symbols, whatever the organism studied; row order is not kept.

Column: v1.xml-Table_1-Locus
Genes (7): KDM4C, NDFIP1, PRKCQ, SANBR, SERBP1, TNFSF15, ZMIZ1
